Paper: PMC8939778
Source: Rummagene, which extracts columns of genes from supplementary tables. Genes are given as human symbols even where the study used another organism, and not in the table's order.

Column: ppat.1010395.s006.xlsx-Inflammatory_IFN_ISG-Inflammatory_genes_Interferons_and_ISGs_from_2A
Caption: such as CXCL10 and CXCL13 and a cluster of IFN genes (Fig 2A and **S3 Table**)  Interferon, inflammatory and antiviral genes.Genes used to generate the volcano plot of Fig 2A.(XLSX)  Click here for additional data file
Genes (461): DEK, GNA15, IRAK1, OAS1, IKBKG, ATM, TRIL, CARD16, SERPINB10, PRKCB, FCAR, NOD2, ITGA5, PDE7A, RAC1, ITGA9, SCYL3, MACIR, RIPK1, SEMA7A, IL4I1, GIMAP7, LRRK2, HAVCR2, IFITM3, HDAC9, KRT17, IRF7, PDCD4, EMP3, ATF1, LY96, IL17RC, CXCL9, TMEM106A, BCL3, GNAS, IFI44L, CCR5, S1PR2, OAS2, NLRC4, RGL1, NFKBIZ, IL4R, TMIGD3, CD86, BCL2L14, CXCL11, IFI27, PTGS2, MS4A6E, NDRG1, PLA2G2A, IFI16, SGMS1, CSF1, GGT5, CD82, SERPINF2, LCP2, CCL3L1, ACHE, CCR4, TNFSF15, TLR2, TICAM1, BNIP3, CCL8, EPSTI1, C2CD4B, DDX60, SCARB1, BST2, CD4, TOLLIP, THBD, ZNF395, CALHM6, HAS2, IL15, LPCAT2, PTGES, PPIB, FASN, IFNA14, JUNB, CASP2, PTX3, HYAL3, JAK3, CDK6, CASP4, HCK, CCL23, CERS6, RIPK2, TNFSF10, TANK, RTP4, IL18R1, VNN1, TUSC2, BATF2, HYAL2, AIMP1, S100A12, DUSP2, CRHBP, IL10RA, SCN1B, PRTN3, FCGR2B, IRF1, ZBP1, CKB, PLA2G2D, P2RY2, CTSG, TLR4, EIF2AK1, IL12A, TBXA2R, NOD1, RIGI, CD47, TRPM2, AQP9, IL10RB, KLF6, PAFAH1B1, ADM, GCH1, PLEKHO1, FCER1A, PTGIR, SPHK1, CXCL6, GIMAP8, PDE2A, TREM2, CD83, IL18RAP, MYD88, IL1RAP, CCL19, PGLYRP1, CSF3, GBP6, CDC7, MAP2K3, PRKAR1A, APPL2, JAK2, MBP, ACSL1, GNRH2, MMP9, TRAF3IP2, HDAC5, TNFRSF14, TLR6, BATF, PTGER2, SPP1, PARP14, TRAF2, HRH4, SERPINE1, IRAK3, ADAM8, IL7, CCRL2, C5AR2, PDE4B, SLC31A1, IL27, PLD3, IL15RA, PLEK, IL23A, MXD1, NDST1, GBP2, ENPP2, ARAP3, TLR3, CHST2, IFNGR2, TNFAIP6, IFNAR2, LCP1, SEMA4D, C3AR1, PLA2G4C, P2RX4, BTK, ADAM19, CCL2, IFNG, BID, IFNL3, S100A9, HERC6, CXCL14, VWF, RHBDF2, CDKN1A, DTX3L, B4GALT1, MPO, ANXA3, ITGAM, KCNA3, CCL20, PXK, IFNA21, C5, SYK, CXCL10, GNAI3, PVR, IFNL1, TNFRSF8, FCGR2A, SERPINA1, ICAM1, NFKB1, FCGR3B, AHR, CXCL1, HERC5, FCN1, KARS1, IL12RB1, IFITM2, CDO1, IGFBP4, NFKBIA, CAMK1D, GPR132, PML, FFAR3, IL1B, FAS, TNFSF14, CEBPB, CCL3L3, LYN, GBP1, TNIP2, MMP25, LILRB1, IL17RA, IL6, GPSM3, LACC1, IFNA17, BDKRB2, WNT5A, PARP12, PTPRE, LTC4S, IFNLR1, CD14, RORC, MDK, ROCK2, SIGLEC14, CST7, NFATC3, GNAQ, VAMP8, IFIT2, ISG20, CXCL8, MCL1, NAIP, IFNA4, SERPINB1, IFIH1, CMKLR1, TIMP1, ADK, CCL4, ABCF1, PIK3CD, NMI, GIMAP4, SLC31A2, KRT16, PLSCR1, MR1, GLRB, KIT, CD274, MNDA, RELA, ATP2A2, TLR10, CCL21, CD55, MAP2K1, IRAK2, EDNRB, LILRA2, ARG2, RELB, GSDMD, CEBPA, CHID1, SCARF1, RNF144B, IFNGR1, FUT7, BCL6, PLA2G4A, HRH1, F2RL1, SCUBE1, HRH2, IFIT1, THBS1, NUPR1, IL6R, B2M, ALOX15, IL27RA, MICA, STARD7, CEBPD, P2RY6, CHRNA9, TNFRSF4, PTGFR, TREM1, SLAMF8, CD163, CCR1, MMP14, IFIT5, ANGPTL4, VCAM1, TNFAIP2, IL31RA, OSM, FLOT1, RHOG, CGAS, CERS4, SUCNR1, NLRP3, SMAD1, STAT3, IFNW1, LDLR, MX1, MST1, SRF, PLAA, CCR2, TNFRSF1B, HAPLN3, IFI6, TLR8, IFNA2, PTGDR, LY6E, OASL, NLRP6, CD36, FPR2, CASP1, AHCY, APOBEC3A, CEBPE, TNF, FRMD8, IFITM1, OAS3, FAM20A, GPR183, FLT1, DHX58, PRKACB, EIF2AK2, PANX1, FPR3, STAP1, RGS16, CHI3L1, TXN, IFNA1, GPR84, PSTPIP1, USP18, CMPK2, CSF3R, C5AR1, BAX, CD163L1, AZU1, SPI1, PLGRKT, FBXO39, INHBA, IFNL2, ADORA2B, TBK1, IL18, NAMPT, HDAC4, IFNA8, IFNA10, HK1, EGF, CYBA, KITLG, SELL, EPHA2, IFIT3, HCLS1, PTGS1, CXCR2, CD38, C2, S100A8, TREML2, ATF5, ISG15, TNFSF9, RSAD2, IL17D, PADI4, IDO1, TPST1, GRB2, TCIRG1, LIMK1, CYP26B1, SDC4, TRIM25, MX2, DEFB1, ADRM1, IFNA6, CXCR3, APOL2, CXCL2, LY75, TLR1, CD40, CXCL13, ANKRD22, AIM2, SIGLEC1, PTGER4, CORO1A, OSMR, CCL5, CCL7

Column: ppat.1010395.s006.xlsx-Inflammatory_IFN_ISG-Schoggins_Rice_ISGs
Genes (303): C1S, IFIH1, DYNLT1, TIMP1, FCGR1A, FKBP5, IFNGR1, FBXO6, TREX1, MAP3K14, ARHGEF3, OGFR, CDK17, NFIL3, VMP1, CYP1B1, MAFB, MKX, CEACAM1, NT5C3A, FFAR2, OPTN, PLAAT4, MICB, SMAD3, DTX3L, MCUB, GALNT2, SLC15A3, TRIM14, GEM, ISG15, SPTLC2, TENT5A, ISG20, TNFAIP6, SAA2, TYMP, CXCL9, BAG1, WARS1, GBP2, RNF24, BCL3, RBCK1, SOCS1, CXCL11, TENT5C, APOBEC3G, IGFBP2, ADAR, HES4, FNDC3B, MX1, ANKRD22, SLFN12, MT1G, CDKN1A, HPSE, PI4K2B, JUNB, UBE2L6, PRKD2, NAMPT, B4GALT5, NMI, TLK2, GTPBP2, IFI6, IDO1, PLEKHA4, CCL2, AMPH, IFI16, APOBEC3A, GZMB, MYD88, IL15RA, CHMP5, TDRD7, SLC16A1, RASGEF1B, IFI44, SPATS2L, OAS1, JADE2, ETV6, TMEM255A, CRP, RAB27A, SNN, BST2, CFB, SCARB2, IRF1, PFKFB3, IRF9, CASP1, ODC1, CCL8, SCO2, CLEC4E, BUB1, NCF1, ELF1, GBP3, FLT1, IL15, IFI35, GBP1, CCL5, SIRPA, DDX3X, PARP12, ZNF107, PTMA, SAT1, MT1H, NOS2, IFITM2, HELZ2, TLR3, TNFAIP3, MVB12B, SERPING1, OAS2, CGAS, HSH2D, PSMB9, S100A8, PSMB8, MSR1, SPSB1, TNFSF10, MT1F, CCND3, MAFF, RTP4, LMO2, VAMP5, ANGPTL1, CLEC2B, MT1M, CD274, N4BP1, MAB21L2, IL1R1, SAMHD1, PIM3, CD38, BTN3A3, DEFB1, CSRNP1, CLEC4D, TLR7, IRF7, BMAL1, ZBTB21, CNP, CTCFL, CD163, ZBP1, PMM2, NAPA, ETV7, TNFRSF10A, PLSCR1, GCH1, IFIT5, UBA7, CX3CL1, DDX60, EIF2AK2, SP110, UNC93B1, RIGI, STAT2, NRN1, B2M, MAX, JAK2, ADAMDEC1, WHAMM, EXT1, EPSTI1, PMAIP1, TRIM21, APOL6, FNDC4, ABTB2, MT1X, LGALS9, GPX2, IRF2, BCL2L14, LAP3, TRIM56, CD69, GLRX, CPT1A, ADM, KIAA0040, GCA, HK2, P2RY6, PPM1K, HESX1, MYOF, ATF3, STAT1, DHX58, TRIM38, ANKFY1, HERC6, RSAD2, HEG1, TRIM5, GLIPR2, MOV10, CYTH1, PNRC1, TAP1, STAP1, TXNIP, STEAP4, APOL2, MTHFD2L, TMEM51, ACSL1, LY6E, OASL, CEBPD, GAK, MCL1, NCOA3, USP18, SAMD4A, G6PC1, IFIT2, ALYREF, IFITM3, RBM25, RNF19B, AIM2, CD80, IFI44L, DUSP5, IFIT1, ANXA2R, FUT4, THBD, SLFN5, ST3GAL4, DDIT4, PRAME, APOL3, RASSF4, GK, PNPT1, CCL19, IFITM1, PDK1, CMTR1, ZC3HAV1, SLC25A28, DCP1A, CCR1, GTPBP1, PHF11, PXK, NOD2, PML, CCL4, IFI30, IL6ST, UPP2, SERPINB9, TAP2, TMEM140, STARD5, MS4A4A, NUP50, BATF2, BLZF1, TRIM25, RETREG1, TRAFD1, EHD4, VEGFC, ARG2, LRG1, TAGAP, AQP9, IFI27, IFIT3, CXCL10, OAS3, XAF1, TFEC, PLIN2, CASP7, MX2, IL1RN

Column: ppat.1010395.s006.xlsx-Inflammatory_IFN_ISG-Unnamed_10
Genes (56): PUS1, TRIM34, SLC25A30, ZNF385B, PADI2, RGS1, EIF3L, CD9, LAMP3, COMMD3, CRY1, FZD5, GJA4, TBX3, CDK18, CREB3L3, ABLIM3, MASTL, CCDC92, YBX3, TCF7L2, ULK4, SLC1A1, ATP10D, NPAS2, LIPA, EPAS1, SERPINE1, PDGFRL, PABPC4, ALDH1A1, IFNLR1, LGALS3, MAP3K5, IL17RB, CCNA1, AKT3, SOCS2, AHNAK2, MCOLN1, SUN2, BLVRA, CD74, LGMN, RNASE4, LEPR, ENPP1, RPL22, SSBP3, CES1, GMPR, ERLIN1, ABCA9, GPATCH11, NDC80, APOL1

Column: ppat.1010395.s009.xlsx-AM--M0_M1_M2_Macrophages-Vascular_Disease_and_Thrombosis_in_SARS-CoV-2-infected_Rhesus_Macaques_PMID_33065030_PMCID_PMC7546181_DOI_10_1016_j_cell_2020_10_005; ppat.1010395.s010.xlsx-IM--M0_M1_M2_Macrophages-Vascular_Disease_and_Thrombosis_in_SARS-CoV-2-infected_Rhesus_Macaques_PMID_33065030_PMCID_PMC7546181_DOI_10_1016_j_cell_2020_10_005
Caption: with lethal influenza (n = 5). See also S2 Fig for M2 genes and **S6**  M0, M1 and M2-type genes.Genes expressed in AMs used in Figs 3F and S3.(XLSX)  Click here for additional data file
Genes (27): SLC15A3, CXCL3, NCF2, QPCT, TNFSF14, CXCL5, VNN1, MMP9, DCSTAMP, CCL7, SLAMF8, PPBP, CSF1, C5AR1, SLC12A8, GPC4, CHI3L1, PLA2G7, MARCO, IGSF6, ACP5, CCL22, COL8A2, CCDC102B, HK3, CYP27A1, BHLHE41

Column: ppat.1010395.s009.xlsx-AM--M0_M1_M2_Macrophages-Unnamed_4; ppat.1010395.s010.xlsx-IM--M0_M1_M2_Macrophages-Unnamed_4
Caption: with lethal influenza (n = 5). See also S2 Fig for M2 genes and **S6**  M0, M1 and M2-type genes.Genes expressed in AMs used in Figs 3F and S3.(XLSX)  Click here for additional data file
Genes (43): APOL3, PTGIR, KYNU, APOBEC3A, ACHE, TNFAIP6, CYP27B1, SLC2A6, IL12B, IL1B, HESX1, CD69, TRPM4, CXCL13, IDO1, CXCL10, IL2RA, IL23A, CCR7, IFI44L, NOD2, MACF1, PLA1A, CCL5, CD38, CCL19, TNIP3, SLAMF1, CXCL11, SOCS1, RSAD2, DHX58, RASSF4, TNF, ARRB1, LAG3, IL12A, LAMP3, CD40, CXCL9, APOL6, IL6, TLR7

Column: ppat.1010395.s009.xlsx-AM--M0_M1_M2_Macrophages-Unnamed_8; ppat.1010395.s010.xlsx-IM--M0_M1_M2_Macrophages-Unnamed_8
Caption: with lethal influenza (n = 5). See also S2 Fig for M2 genes and **S6**  M0, M1 and M2-type genes.Genes expressed in AMs used in Figs 3F and S3.(XLSX)  Click here for additional data file
Genes (33): AIF1, CD163, GAS7, CD209, HTR2B, GSTT1, CLEC4A, ALOX15, CD4, HRH1, IL4, CRYBB1, MMP2, CCL23, MRC1, STAB1, FES, NPL, FRMD4A, MERTK, MMP9, P2RY13, RENBP, IL13, WNT5B, CLEC10A, PDCD1LG2, MS4A6A, NME8, FZD2, CCL13, MMP7, CFP
